Paper: PMC9615159
Source: Rummagene, which extracts columns of genes from supplementary tables. Genes are given as human symbols even where the study used another organism, and not in the table's order.

Column: 13000_2022_Article_1268.nxml--Gene
Caption: positive, estrogen receptor (ER): negative, progesterone receptor (PgR): negative, and PAX8: negative (Fig. 3A–F). p**1**  Gene mutations in the tumor specimen detected by FoundationOneCDxTP53KELRB1RNF43PTENGNASPIK3CA
Genes (7): GNAS KEL PIK3CA PTEN RB1 RNF43 TP53
